Paper: PMC10776601 (part 3 of 47)
Source: Rummagene, which extracts columns of genes from supplementary tables. Genes are given as human symbols even where the study used another organism, and not in the table's order.

Column: 41598_2024_51427_MOESM4_ESM.xlsx-2_Downreg_shMfn1DMSOvsshScrDMSO-Unnamed_31
Caption: proteins and non-senescent cells (66 proteins) (P < 0.05) (Fig. 2a and Supplementary Dataset **S3**)  Supplementary Dataset S2B
Genes (14): ANXA2, B2M, B4GALT5, CTSD, DNAJC3, DNASE2, GAA, GAS1, GPD1, MANF, P4HB, PLTP, SUMF1, VDAC1

Column: 41598_2024_51427_MOESM4_ESM.xlsx-2_Downreg_shMfn1DMSOvsshScrDMSO-Unnamed_32
Caption: proteins and non-senescent cells (66 proteins) (P < 0.05) (Fig. 2a and Supplementary Dataset **S3**)  Supplementary Dataset S2B
Genes (12): ADAM17, B3GNT2, CD44, CTSB, CTSD, DNAJC3, GAA, MASP1, MFGE8, MOGS, SQSTM1, TF

Column: 41598_2024_51427_MOESM4_ESM.xlsx-2_Downreg_shMfn1DMSOvsshScrDMSO-Unnamed_33
Caption: proteins and non-senescent cells (66 proteins) (P < 0.05) (Fig. 2a and Supplementary Dataset **S3**)  Supplementary Dataset S2B
Genes (10): ATP1B3, CANX, CD9, CTSB, FUCA2, IFNAR2, MGAT4A, SQSTM1, STAM2, VDAC1

Column: 41598_2024_51427_MOESM4_ESM.xlsx-2_Downreg_shMfn1DMSOvsshScrDMSO-Unnamed_34
Caption: proteins and non-senescent cells (66 proteins) (P < 0.05) (Fig. 2a and Supplementary Dataset **S3**)  Supplementary Dataset S2B
Genes (10): ARF6, ARSA, ATP6AP2, CANX, CTSA, DNAJC3, RPL28, SPARCL1, STAM2, TAGLN2

Column: 41598_2024_51427_MOESM4_ESM.xlsx-2_Downreg_shMfn1DMSOvsshScrDMSO-Unnamed_35
Caption: proteins and non-senescent cells (66 proteins) (P < 0.05) (Fig. 2a and Supplementary Dataset **S3**)  Supplementary Dataset S2B
Genes (10): ADAM17, ARSA, B3GNT2, B4GALT5, CD44, CHMP2A, GGH, ITGA6, LAMA4, SEC13

Column: 41598_2024_51427_MOESM4_ESM.xlsx-2_Downreg_shMfn1DMSOvsshScrDMSO-Unnamed_36
Caption: proteins and non-senescent cells (66 proteins) (P < 0.05) (Fig. 2a and Supplementary Dataset **S3**)  Supplementary Dataset S2B
Genes (10): ANXA1, B4GALT5, CANX, CD47, CD9, LTBP3, NHLRC3, SERPINC1, VAMP8, VDAC1

Column: 41598_2024_51427_MOESM4_ESM.xlsx-2_Downreg_shMfn1DMSOvsshScrDMSO-Unnamed_37
Caption: proteins and non-senescent cells (66 proteins) (P < 0.05) (Fig. 2a and Supplementary Dataset **S3**)  Supplementary Dataset S2B
Genes (9): ANXA2, ASAH1, CD44, DCTN3, DNAJC3, FKBP9, MASP1, NHLRC3, SLC1A5

Column: 41598_2024_51427_MOESM4_ESM.xlsx-2_Downreg_shMfn1DMSOvsshScrDMSO-Unnamed_38
Caption: proteins and non-senescent cells (66 proteins) (P < 0.05) (Fig. 2a and Supplementary Dataset **S3**)  Supplementary Dataset S2B
Genes (8): ANXA2, CST3, GAA, GALNS, LRP6, MFGE8, OAT, RPL28

Column: 41598_2024_51427_MOESM4_ESM.xlsx-2_Downreg_shMfn1DMSOvsshScrDMSO-Unnamed_39
Caption: proteins and non-senescent cells (66 proteins) (P < 0.05) (Fig. 2a and Supplementary Dataset **S3**)  Supplementary Dataset S2B
Genes (8): FUCA2, GAA, OS9, RPL28, SQSTM1, STAM2, TSPAN14, TYRP1

Column: 41598_2024_51427_MOESM4_ESM.xlsx-2_Downreg_shMfn1DMSOvsshScrDMSO-Unnamed_40
Caption: proteins and non-senescent cells (66 proteins) (P < 0.05) (Fig. 2a and Supplementary Dataset **S3**)  Supplementary Dataset S2B
Genes (7): ATP6AP2, GPNMB, MAN2A1, NPC2, SLC3A2, SQSTM1, STAM2

Column: 41598_2024_51427_MOESM4_ESM.xlsx-2_Downreg_shMfn1DMSOvsshScrDMSO-Unnamed_41
Caption: proteins and non-senescent cells (66 proteins) (P < 0.05) (Fig. 2a and Supplementary Dataset **S3**)  Supplementary Dataset S2B
Genes (8): GGH, GLB1, GNS, MGAT5, PMEL, ST3GAL4, STAM2, VAMP8

Column: 41598_2024_51427_MOESM4_ESM.xlsx-2_Downreg_shMfn1DMSOvsshScrDMSO-Unnamed_42
Caption: proteins and non-senescent cells (66 proteins) (P < 0.05) (Fig. 2a and Supplementary Dataset **S3**)  Supplementary Dataset S2B
Genes (8): ATP6V1H, B4GALT5, CHST12, DNAJC3, TOLLIP, TPR, VAMP8, VPS4B

Column: 41598_2024_51427_MOESM4_ESM.xlsx-2_Downreg_shMfn1DMSOvsshScrDMSO-Unnamed_43
Caption: proteins and non-senescent cells (66 proteins) (P < 0.05) (Fig. 2a and Supplementary Dataset **S3**)  Supplementary Dataset S2B
Genes (8): ADAM17, DNAJC3, PLXNA1, QPCT, SERPINC1, ST3GAL4, TPR, VPS4A

Column: 41598_2024_51427_MOESM4_ESM.xlsx-2_Downreg_shMfn1DMSOvsshScrDMSO-Unnamed_44
Caption: proteins and non-senescent cells (66 proteins) (P < 0.05) (Fig. 2a and Supplementary Dataset **S3**)  Supplementary Dataset S2B
Genes (8): APOD, DCTN3, GALNS, MAN2B1, NPC2, SLC3A2, ST3GAL4, ST3GAL6

Column: 41598_2024_51427_MOESM4_ESM.xlsx-2_Downreg_shMfn1DMSOvsshScrDMSO-Unnamed_45
Caption: proteins and non-senescent cells (66 proteins) (P < 0.05) (Fig. 2a and Supplementary Dataset **S3**)  Supplementary Dataset S2B
Genes (8): APOE, CANX, CD47, CST3, GNS, NAALAD2, ST3GAL6, TSPAN14

Column: 41598_2024_51427_MOESM4_ESM.xlsx-2_Downreg_shMfn1DMSOvsshScrDMSO-Unnamed_46
Caption: proteins and non-senescent cells (66 proteins) (P < 0.05) (Fig. 2a and Supplementary Dataset **S3**)  Supplementary Dataset S2B
Genes (8): CD44, CD47, LRP6, NCAM1, NPC2, OS9, ST3GAL6, UGGT1

Column: 41598_2024_51427_MOESM4_ESM.xlsx-2_Downreg_shMfn1DMSOvsshScrDMSO-Unnamed_47
Caption: proteins and non-senescent cells (66 proteins) (P < 0.05) (Fig. 2a and Supplementary Dataset **S3**)  Supplementary Dataset S2B
Genes (7): APOE, CHSY3, CTSA, GLB1, MAN2A1, MASP1, OS9

Column: 41598_2024_51427_MOESM4_ESM.xlsx-2_Downreg_shMfn1DMSOvsshScrDMSO-Unnamed_48
Caption: proteins and non-senescent cells (66 proteins) (P < 0.05) (Fig. 2a and Supplementary Dataset **S3**)  Supplementary Dataset S2B
Genes (7): APOE, MAN2A1, MBTPS1, MGAT5, PLTP, SQSTM1, TOLLIP

Column: 41598_2024_51427_MOESM4_ESM.xlsx-2_Downreg_shMfn1DMSOvsshScrDMSO-Unnamed_49
Caption: proteins and non-senescent cells (66 proteins) (P < 0.05) (Fig. 2a and Supplementary Dataset **S3**)  Supplementary Dataset S2B
Genes (7): CD44, CTSA, FARP1, GALNT1, MGAT5, QPCT, TPR

Column: 41598_2024_51427_MOESM4_ESM.xlsx-2_Downreg_shMfn1DMSOvsshScrDMSO-Unnamed_50
Caption: proteins and non-senescent cells (66 proteins) (P < 0.05) (Fig. 2a and Supplementary Dataset **S3**)  Supplementary Dataset S2B
Genes (7): CSTB, FUCA2, FZD7, MAN2B1, MBTPS1, ST3GAL4, TPR

Column: 41598_2024_51427_MOESM4_ESM.xlsx-2_Downreg_shMfn1DMSOvsshScrDMSO-Unnamed_51
Caption: proteins and non-senescent cells (66 proteins) (P < 0.05) (Fig. 2a and Supplementary Dataset **S3**)  Supplementary Dataset S2B
Genes (7): CD47, CD63, CYB5A, GFPT1, MCAM, MVB12B, ST3GAL6

Column: 41598_2024_51427_MOESM4_ESM.xlsx-2_Downreg_shMfn1DMSOvsshScrDMSO-Unnamed_52
Caption: proteins and non-senescent cells (66 proteins) (P < 0.05) (Fig. 2a and Supplementary Dataset **S3**)  Supplementary Dataset S2B
Genes (7): APOE, ASAH1, FN1, MASP1, MDH2, PCDH7, ST3GAL4

Column: 41598_2024_51427_MOESM4_ESM.xlsx-2_Downreg_shMfn1DMSOvsshScrDMSO-Unnamed_53
Caption: proteins and non-senescent cells (66 proteins) (P < 0.05) (Fig. 2a and Supplementary Dataset **S3**)  Supplementary Dataset S2B
Genes (7): ATP6V1H, CD44, DCTN3, FN1, GOT2, LAMB1, UGGT1

Column: 41598_2024_51427_MOESM4_ESM.xlsx-2_Downreg_shMfn1DMSOvsshScrDMSO-Unnamed_54
Caption: proteins and non-senescent cells (66 proteins) (P < 0.05) (Fig. 2a and Supplementary Dataset **S3**)  Supplementary Dataset S2B
Genes (5): CTSA, GNG12, GNS, LAMB1, TF

Column: 41598_2024_51427_MOESM4_ESM.xlsx-2_Downreg_shMfn1DMSOvsshScrDMSO-Unnamed_55
Caption: proteins and non-senescent cells (66 proteins) (P < 0.05) (Fig. 2a and Supplementary Dataset **S3**)  Supplementary Dataset S2B
Genes (6): CST3, FZD7, GLB1, GNG12, MBTPS1, TCN2

Column: 41598_2024_51427_MOESM4_ESM.xlsx-2_Downreg_shMfn1DMSOvsshScrDMSO-Unnamed_56
Caption: proteins and non-senescent cells (66 proteins) (P < 0.05) (Fig. 2a and Supplementary Dataset **S3**)  Supplementary Dataset S2B
Genes (5): DPP7, GALNT1, HSPE1, MAN2B2, MGAT4A

Column: 41598_2024_51427_MOESM4_ESM.xlsx-2_Downreg_shMfn1DMSOvsshScrDMSO-Unnamed_57
Caption: proteins and non-senescent cells (66 proteins) (P < 0.05) (Fig. 2a and Supplementary Dataset **S3**)  Supplementary Dataset S2B
Genes (6): ANLN, FUCA2, GFPT1, GLB1, NUCB1, TPR

Column: 41598_2024_51427_MOESM4_ESM.xlsx-2_Downreg_shMfn1DMSOvsshScrDMSO-Unnamed_58
Caption: proteins and non-senescent cells (66 proteins) (P < 0.05) (Fig. 2a and Supplementary Dataset **S3**)  Supplementary Dataset S2B
Genes (6): ATP6V1H, FN1, GFPT1, MOV10, P4HB, PPT1

Column: 41598_2024_51427_MOESM4_ESM.xlsx-2_Downreg_shMfn1DMSOvsshScrDMSO-Unnamed_59
Caption: proteins and non-senescent cells (66 proteins) (P < 0.05) (Fig. 2a and Supplementary Dataset **S3**)  Supplementary Dataset S2B
Genes (5): CXCL10, FN1, GNG12, MAN2B1, NCAM1

Column: 41598_2024_51427_MOESM4_ESM.xlsx-2_Downreg_shMfn1DMSOvsshScrDMSO-Unnamed_60
Caption: proteins and non-senescent cells (66 proteins) (P < 0.05) (Fig. 2a and Supplementary Dataset **S3**)  Supplementary Dataset S2B
Genes (5): AGA, GALNS, LAMB1, PFKP, TF

Column: 41598_2024_51427_MOESM4_ESM.xlsx-2_Downreg_shMfn1DMSOvsshScrDMSO-Unnamed_61
Caption: proteins and non-senescent cells (66 proteins) (P < 0.05) (Fig. 2a and Supplementary Dataset **S3**)  Supplementary Dataset S2B
Genes (5): CTSA, GNG12, GSTM5, P4HB, TCN2

Column: 41598_2024_51427_MOESM2_ESM.xlsx-4_shScrDMSO_Jensen_Enrichr-Genes
Caption: DMSO and shMfn1 TMZ cells, respectively, detected in three replicates per condition (Supplementary Dataset **S1**)  Supplementary Dataset S1
Genes (434): ACLY, ACTN1, ACTR1A, ACTR1B, ACTR2, ACTR3, ADAM10, ADAM17, ADAM9, ADAMTS1, ADAMTS4, ADSL, AHCY, AIMP1, AKR1B1, ANGPT2, ANLN, ANP32A, ANXA1, ANXA2, ANXA5, AP1B1, AP2A1, AP2B1, APEH, APEX1, APOE, APP, ARF3, ARF4, ARHGDIA, ARL3, ARSA, ASAH1, ATF6B, ATIC, ATP1A2, ATP6V0D1, ATP6V1A, ATP6V1G1, B2M, B4GALT3, BMP1, BRK1, BTF3, BUB3, C2, CA6, CACYBP, CADM1, CALM1, CALR, CALU, CANX, CAP1, CAPZB, CBX1, CBX3, CCL5, CCT3, CCT6A, CCT8, CD2AP, CD63, CD81, CDC42, CDH2, CDK2, CDV3, CFL1, CHID1, CHMP3, CHST14, CLIC4, CLSTN1, CLTA, CLTC, CMPK1, CNTFR, COL1A1, COL5A3, COPA, COPE, COPS4, CORO1C, CRIP2, CS, CSF1, CST3, CSTB, CTSA, CTSB, CTTN, CUL1, CUTA, CYB5A, CYCS, DAG1, DAZAP1, DBNL, DCT, DCTN2, DDB1, DDX17, DDX39B, DDX3X, DDX5, DDX6, DHFR, DKK3, DLD, DNAJA1, DNAJB11, DNAJC3, DNAJC7, DNASE2, DPP7, DPYSL2, DPYSL3, DUT, DYNC1H1, ECM1, EDF1, EEF1A1, EEF1A2, EEF1G, EEF2, EFNA5, EFTUD2, EHD1, EIF3A, EIF3H, EIF3L, EIF4A1, EIF4A2, EIF5A, ENO1, ERP44, EWSR1, EXTL2, EZR, FABP5, FASN, FDPS, FKBP1A, FKBP4, FLII, FLNA, FN1, FTH1, FUS, GALC, GAPDH, GAS1, GDI2, GLB1, GLRX3, GM2A, GMFB, GNAS, GNB1, GNPTG, GOT1, GOT2, GPI, GPNMB, GRB2, GRN, GSN, GSR, GSTM1, GSTM2, GSTO1, GSTP1, GUSB, H3C1, H4C1, HEXA, HEXB, HIC2, HINT1, HK1, HMGB1, HNRNPA3, HNRNPH1, HNRNPL, HNRNPU, HPRT1, HSP90AA1, HSP90AB1, HSP90B1, HSPA2, HSPA4, HSPA8, HSPA9, HSPD1, HSPG2, IDH1, IDI1, IDUA, IFNAR2, IGFBP4, IGSF8, IMPDH2, IQGAP1, IST1, ITGA4, ITGA6, ITGB1, KARS1, KIF5B, KRT8, LAMB2, LAMP1, LDHA, LDHB, LGALS1, LGALS3, LGALS3BP, LMNA, LMNB1, LRRC4B, MAN2A1, MAN2B1, MANBA, MAP2K1, MAP4, MAPRE1, MARCKS, MARCKSL1, MAT2A, MCM2, MCM3, MCM7, MDH1, MET, MLANA, MMP14, MOB1B, MOGS, MSN, MTAP, MYH9, MYL12A, MYL6, NAGLU, NAPA, NARS1, NCAM1, NCSTN, NECAP2, NEDD4, NME1, NONO, NPC1, NPEPPS, NPM1, NRCAM, NRP2, NSFL1C, NUCB1, NUCLEOLIN, NUDCD2, NUDT21, OAT, P4HB, PABPC1, PCNA, PCSK9, PDCD6, PDCD6IP, PDIA3, PDXK, PEPD, PFDN2, PGK1, PHGDH, PLA2G2E, PLAUR, PLOD2, PLSCR1, PMEL, POSTN, PPA1, PPIA, PPP1CB, PPP2CA, PPP5C, PRDX3, PRKCSH, PRMT1, PROCR, PROS1, PSMA1, PSMA5, PSMA6, PSMA7, PSMB4, PSMB5, PSMB6, PSMC5, PSMC6, PSMD1, PSMD11, PSMD12, PSMD4, PSMD6, PSME3, PTBP1, PTPRS, PURB, PYGB, QSOX1, RAB10, RAB11A, RAB14, RAB1A, RAB1B, RAB5C, RAB7A, RAC1, RACGAP1, RAD23B, RAN, RANBP1, RANGAP1, RAP1A, RAP2B, RAP2C, RBBP4, RBBP7, RBM8A, RDX, RPL13A, RPL24, RPL30, RPL34, RPL4, RPL5, RPL7A, RPLP1, RPS14, RPS16, RPS26, RPS3, RPS4X, RPS5, RPS7, RPS9, RRM2, RUVBL1, SCARB1, SDC4, SDCBP, SDF4, SERPINC1, SERPINE2, SET, SF3A1, SF3B1, SF3B3, SFPQ, SGCE, SHMT2, SIL1, SIRPA, SLC16A1, SLC25A4, SLC3A2, SMPD1, SNCA, SND1, SNRPD2, SNRPD3, SNRPG, SNX1, SNX3, SOD1, SPARC, SPTAN1, SPTBN1, SRI, SRSF1, SSBP1, ST6GAL1, STC1, STIP1, STRAP, STUB1, STX12, STX7, SYNCRIP, SYNGR1, SYNGR2, TCEA1, TCN2, TCP1, TF, TFG, TFRC, TIMP1, TPI1, TPM1, TPM3, TPM4, TSG101, TSPAN9, TUBA1A, TUBA1C, TUBB3, TWSG1, TXN, TYRP1, UBA1, UBE2I, UBE2L3, UBE2N, UGP2, UPF1, USP14, VAT1, VCL, VCP, VIM, VPS29, VPS4B, WDR1, XPNPEP1, XPO1, YARS1, YBX1, YWHAB, YWHAE, YWHAQ

Column: 41598_2024_51427_MOESM2_ESM.xlsx-4_shScrDMSO_Jensen_Enrichr-Unnamed_9
Caption: DMSO and shMfn1 TMZ cells, respectively, detected in three replicates per condition (Supplementary Dataset **S1**)  Supplementary Dataset S1
Genes (484): ACLY, ACOT7, ACTG2, ACTN1, ACTR1B, ACTR2, ACTR3, ADAM10, ADAM17, ADAM9, ADAMTS1, ADSL, AGRN, AHCY, AIMP1, AK2, AKR1B1, ALDOA, ANGPT2, ANLN, ANP32A, ANP32E, ANXA1, ANXA2, ANXA6, AP1B1, AP2A1, AP2M1, APEH, APEX1, APLP2, APOE, APP, ARF3, ARF4, ARL3, ARSA, ASAH1, ASL, ATIC, ATP1A2, ATP1B3, ATP6AP1, ATP6V1G1, ATP6V1H, B4GALT3, BCAT1, BMP1, BOC, BUB3, CA6, CACYBP, CADM1, CALM1, CALML3, CALR, CAND1, CANX, CAPZA1, CBX1, CBX3, CCL5, CCT2, CCT3, CCT6A, CD109, CD2AP, CD44, CD47, CD63, CD81, CD9, CDC42, CDH2, CDK2, CDV3, CFL1, CHMP2A, CHMP4B, CHPF, CKB, CLIC1, CLIC4, CLSTN1, CLTA, CLTC, CNTFR, COL5A3, COPA, COPG2, COPS6, CPE, CREG1, CRIP2, CRK, CS, CSF1, CSRP1, CST3, CST6, CSTB, CTSA, CTSB, CTSC, CTSD, CTSZ, CTTN, CUL1, CX3CL1, CYB5A, DAG1, DAZAP1, DBNL, DCTN2, DDB1, DDX17, DDX39B, DDX3X, DDX5, DDX6, DHFR, DNAJB11, DNASE2, DPYSL2, DSTN, DUSP3, DUT, DYNC1H1, ECM1, EEF1A1, EEF1A2, EEF1G, EEF2, EFNA5, EHD1, EIF2S1, EIF3A, EIF3E, EIF3F, EIF3G, EIF3I, EIF4A1, EIF4G1, EIF5, EMILIN1, ENG, ENO1, ESD, ETF1, EWSR1, EZR, FABP5, FBLN1, FDPS, FKBP1A, FLII, FLNA, FLNB, FSTL1, FTH1, FUCA1, FUS, GAA, GALC, GANAB, GAPDH, GAS1, GDI1, GDI2, GLB1, GLG1, GLO1, GLRX3, GM2A, GMFB, GNAS, GNB1, GNG12, GNS, GOT1, GPC1, GPI, GPNMB, GRB2, GRN, GSN, GSR, GSTM1, GSTM2, GSTO1, GSTP1, GUSB, H3C1, H4C1, HEXA, HEXB, HINT1, HMGB1, HMGB2, HNRNPA1, HNRNPF, HNRNPK, HNRNPR, HPRT1, HSP90AA1, HSP90AB1, HSPA2, HSPA4, HSPA8, HSPA9, HSPD1, HSPE1, HSPG2, HYAL1, HYOU1, IDE, IDH1, IDI1, IDUA, IFI30, IFNAR2, IGF2R, IGFBP4, IGSF8, ILF3, IMPDH2, IPO5, IQGAP1, IST1, ITGA4, ITGA6, ITGB1, ITIH2, ITPA, KARS1, KIF23, KIF5B, KPNA4, KPNB1, KRT78, KRT8, LAMA4, LAMB1, LAMB2, LAMP1, LAMP2, LASP1, LDHA, LDLR, LGALS1, LGALS3, LGALS3BP, LIPA, LMAN2, LMNA, LMNB1, MAN1C1, MAN2B1, MANBA, MAP2K1, MAP4, MAPRE1, MARCKS, MARCKSL1, MASP1, MAT2A, MCAM, MCM3, MCM5, MCM6, MCM7, MDH1, MDH2, METRN, MFGE8, MIF, MLANA, MOB1B, MOGS, MSN, MTAP, MYH9, MYL6, NAGLU, NAMPT, NAP1L1, NAPA, NCAM1, NCSTN, NECAP2, NEDD4, NONO, NPC1, NPM1, NRCAM, NRP2, NUCB1, NUCLEOLIN, NUDC, NUDCD2, OAT, P4HB, PABPC1, PACSIN2, PAFAH1B1, PARK7, PCNA, PCSK9, PDCD6, PDCD6IP, PDIA6, PDXK, PFN1, PGAM1, PGK1, PGM1, PHGDH, PKM, PLAUR, PLBD2, PLOD2, PLOD3, PLXND1, PMEL, POSTN, PPA1, PPIA, PPIH, PPP1CB, PPP2CA, PPP2R1A, PRCP, PRDX1, PRDX2, PRKCSH, PRMT1, PROS1, PSAP, PSMA1, PSMA3, PSMA5, PSMA6, PSMC3, PSMC5, PSMC6, PSMD11, PSMD12, PSMD4, PSPC1, PTBP1, PURB, PVR, PYGB, QPCT, RAB10, RAB11A, RAB1A, RAB1B, RAB7A, RAC1, RACGAP1, RAD23B, RAET1E, RANBP1, RANGAP1, RAP1A, RAP2B, RAP2C, RBBP4, RBBP7, RBM8A, RCC2, RDX, RPL10L, RPL12, RPL19, RPL30, RPL34, RPL4, RPL5, RPLP0, RPLP1, RPS14, RPS18, RPS19, RPS2, RPS5, RPS6, RPS7, RPS9, RPSA, RRM2, RUVBL1, SCARB1, SCPEP1, SDC4, SDCBP, SDF4, SEMA4C, SERPINC1, SERPINE2, SERPINH1, SERPINI1, SET, SF3A1, SF3B3, SFPQ, SGCE, SHMT2, SIRPA, SLC3A2, SMPD1, SND1, SNRPD2, SNRPE, SNRPG, SNX1, SNX2, SOD1, SORT1, SPARC, SPTAN1, SPTBN1, SRI, SRSF1, SRSF2, ST6GAL1, STC1, STMN1, STUB1, STX12, SYNGR1, SYNGR2, TALDO1, TAX1BP3, TBCA, TCEA1, TCN2, TCP1, TF, TFG, TFRC, THBS1, THOP1, TIMP1, TIMP2, TLN1, TPI1, TPM1, TPM3, TPM4, TSG101, TUBB3, TWF1, TWSG1, TXN, TYRP1, UBA1, UBAP2L, UBE2D3, UBE2I, UBE2K, UBE2L3, UBE2N, UGP2, UPF1, USP14, USP5, VCL, VCP, VIM, VPS29, VPS35, VPS37C, VPS4A, VPS4B, WDR1, XPNPEP1, XPO1, YBX1, YWHAB, YWHAE, YWHAQ, YWHAZ

Column: 41598_2024_51427_MOESM2_ESM.xlsx-4_shScrDMSO_Jensen_Enrichr-Unnamed_10
Caption: DMSO and shMfn1 TMZ cells, respectively, detected in three replicates per condition (Supplementary Dataset **S1**)  Supplementary Dataset S1
Genes (481): ACOT7, ACP2, ACTG1, ACTG2, ACTN1, ACTN4, ACTR1A, ACTR1B, ACTR2, ADAM10, ADAM9, ADSL, AGA, AGRN, AGT, AHCY, AK2, AKR1B1, ANGPT2, ANLN, ANP32A, ANP32E, ANXA1, ANXA2, ANXA5, ANXA6, AP1B1, AP2A1, AP2B1, APEH, APEX1, APLP2, APOD, APOE, APP, ARF4, ARHGDIA, ARL3, ARPC1B, ARPC2, ASAH1, ASL, ATP1A1, ATP1A2, ATP1B3, ATP6AP1, ATP6V0D1, ATP6V1B2, B2M, B4GALT3, BASP1, BCAT1, BMP1, BRK1, BTF3, BUB3, CA6, CALM1, CALR, CALU, CANT1, CANX, CAPRIN1, CAPZA2, CAPZB, CBX1, CBX3, CCL5, CCT2, CCT3, CD2AP, CD44, CD47, CD63, CD81, CD9, CDC37, CDH13, CDH2, CDK2, CFL1, CFL2, CHMP2A, CHPF, CHST14, CLIC1, CLIC4, CLSTN1, CLTA, CLTC, CNTFR, COPA, COPG1, COPS7A, CORO1C, COTL1, CP, CSF1, CST3, CSTB, CTSB, CTSC, CTSZ, CTTN, CUL1, CYCS, DAG1, DBI, DBNL, DCT, DCTN2, DDB1, DDX3X, DDX5, DDX6, DLD, DNAJA2, DNASE2, DPP3, DPYSL3, DYNC1H1, ECI1, ECM1, EEF1A2, EEF2, EHD4, EIF2S1, EIF3A, EIF3F, EIF3G, EIF3H, EIF3I, EIF4A1, EIF4A2, EIF4H, ELAVL1, ENO1, ENO3, EZR, FAM3C, FASN, FBLN1, FDPS, FLII, FLNA, FLNB, FN1, FSTL1, FTH1, FUCA1, FUS, GAA, GANAB, GAPDH, GDI1, GDI2, GLA, GLO1, GLRX3, GLRX5, GM2A, GMFB, GNAI2, GNAS, GNB1, GNG12, GNS, GOLM1, GOT1, GOT2, GPC1, GPI, GPNMB, GPS1, GRB2, GRN, GSN, GSR, GSTM1, GSTM2, GSTO1, GSTP1, GUSB, H3C1, H4C1, HDGF, HEXA, HEXB, HK1, HMGB1, HMGB2, HNRNPA1, HNRNPAB, HNRNPH1, HNRNPK, HNRNPR, HNRNPU, HPRT1, HSP90AA1, HSP90AB1, HSP90B1, HSPA2, HSPA4, HSPA8, HSPD1, HSPE1, HSPG2, HSPH1, HYAL1, HYOU1, IDE, IDH1, IDUA, IFI30, IFNAR2, IGF2R, IGFBP4, IMPDH2, IQGAP1, ITGA4, ITGA6, ITIH2, KHSRP, KIF23, KPNA2, KPNB1, KRT77, KRT78, KRT8, L1CAM, LAMB1, LAMB2, LAMC1, LAMP1, LAMP2, LASP1, LDHA, LDLR, LGALS1, LGALS3, LIPA, LMNA, LMNB1, MAGOHB, MANBA, MAP2K1, MAP4, MAPRE1, MARCKS, MASP1, MAT2A, MCM3, MCM5, MCM6, MCM7, MDH1, MDH2, ME1, MET, MFGE8, MGAT5, MLANA, MOGS, MSN, MTHFD1, MYH9, MYL6, NAMPT, NCAM1, NEDD4, NEU1, NME1, NONO, NPC1, NPEPPS, NPM1, NRCAM, NUCB1, NUCLEOLIN, NUDC, NUDCD2, NUDT21, OAT, OLA1, OXCT1, P4HB, PABPC1, PACSIN2, PAFAH1B1, PARK7, PCNA, PCSK9, PDCD6IP, PEBP1, PEPD, PGK1, PGLS, PHGDH, PKM, PLAUR, PLOD2, PLOD3, PLTP, PLXND1, PMEL, POSTN, PPA1, PPIA, PPIH, PPP2R1A, PPT1, PRDX1, PRDX2, PRDX4, PRDX6, PRKCSH, PRMT1, PROS1, PSAT1, PSMA3, PSMA4, PSMB4, PSMB6, PSMC3, PSMC5, PSMC6, PSMD11, PSMD12, PSMD13, PSMD3, PSMD4, PSPC1, PVR, PYGB, QSOX1, RAB10, RAB11A, RAB14, RAB1A, RAB1B, RAB5C, RAB7A, RAC1, RACGAP1, RAD23B, RAET1E, RAN, RANBP1, RANGAP1, RAP1A, RAP2B, RBBP4, RBBP7, RBM8A, RCC2, RDX, RHOG, RPL10A, RPL11, RPL12, RPL13A, RPL24, RPL30, RPL34, RPL5, RPLP0, RPS10, RPS11, RPS13, RPS14, RPS16, RPS18, RPS19, RPS20, RPS5, RPS6, RPS7, RPS8, RPS9, RPSA, RRM2, RSU1, RUVBL1, SCARB1, SCRN1, SDC4, SDCBP, SDF4, SEMA4B, SEMA4C, SERPINB12, SERPINC1, SERPINE2, SERPINH1, SET, SF3A1, SF3B1, SF3B3, SFPQ, SH3GL1, SHMT2, SIL1, SIRPA, SLC16A1, SLC3A2, SLC7A1, SNCA, SNRPB, SNRPD2, SNRPD3, SNRPE, SNRPG, SNX1, SNX2, SOD1, SORT1, SPARC, SPARCL1, SPTBN1, SRI, SRSF1, SRSF2, SSBP1, ST13, ST3GAL6, ST6GAL1, STC1, STMN1, STRAP, STUB1, STX12, STX7, SYNGR1, SYNGR2, TAX1BP3, TBCA, TCEA1, TCP1, TF, TFG, TFRC, THBS1, TIMP1, TIMP2, TKT, TLN1, TMOD3, TMPO, TPD52L2, TPI1, TPM1, TPM3, TPM4, TPT1, TSG101, TSN, TXN, TXNDC12, TXNRD1, TYR, TYRP1, UBA1, UBE2D3, UBE2I, UBE2K, UBE2L3, UBE2N, UCHL3, UGP2, USP5, UXS1, VCL, VCP, VPS29, VPS35, VPS37B, VPS4A, VPS4B, WDR1, XPO1, YBX1

Column: 41598_2024_51427_MOESM2_ESM.xlsx-4_shScrDMSO_Jensen_Enrichr-Unnamed_11
Caption: DMSO and shMfn1 TMZ cells, respectively, detected in three replicates per condition (Supplementary Dataset **S1**)  Supplementary Dataset S1
Genes (434): ACO2, ACTG1, ACTN1, ACTR1B, ACTR2, ADAM10, ADH5, ADSL, AEBP1, AGRN, AGT, AHCY, AK2, AKR1A1, AKR1B1, ALDOC, ANGPT2, ANP32A, ANXA1, ANXA2, ANXA5, AP1B1, AP2A1, AP2B1, AP2M1, APEH, APEX1, APOD, APOE, APP, ARF4, ARL3, ARPC2, ARPC3, ARPC4, ASNS, ATF6B, ATIC, ATP1A1, ATP1A2, ATP1B3, ATP6AP1, ATP6V0D1, ATP6V1B2, ATP6V1H, B2M, BASP1, BMP1, BROX, BUB3, CA6, CACYBP, CADM1, CALM1, CALR, CALU, CANT1, CANX, CAPRIN1, CBX1, CBX3, CCL5, CCT8, CD2AP, CD44, CD81, CD9, CDC42, CDH13, CDH2, CDK2, CFL1, CFL2, CHMP3, CHPF, CHST14, CLIC1, CLIC4, CLSTN1, CLTA, CLTC, CNTFR, COPA, COPE, CP, CPD, CPE, CRK, CRMP1, CSF1, CTSB, CTSC, CTSZ, CTTN, CUL1, CX3CL1, CYCS, DAG1, DBNL, DCT, DCTN2, DDB1, DDX39B, DDX3X, DDX5, DDX6, DHFR, DLD, DPYSL2, DPYSL3, DSTN, DUSP3, ECI1, ECM1, EDF1, EEF1A1, EEF2, EFNA5, EHD4, EIF2S1, EIF3B, EIF3E, EIF3F, EIF3H, EIF4A1, EIF4G1, ENG, ENO1, ENPP5, EPDR1, ESD, ETF1, EWSR1, EZR, FBLN5, FKBP4, FLII, FLNA, FTH1, FUS, GAA, GALK1, GAPDH, GDI1, GDI2, GGH, GLB1, GLG1, GLO1, GLRX3, GLRX5, GM2A, GNAI2, GNAS, GNS, GOLM1, GOT1, GOT2, GPC1, GPI, GPNMB, GPS1, GRB2, GRN, GSN, GSR, GSTM1, GSTO1, GSTP1, GUSB, H4C1, HEXA, HEXB, HK1, HMGB1, HNRNPA2B1, HNRNPAB, HNRNPC, HNRNPF, HNRNPL, HNRNPR, HNRNPU, HSP90AA1, HSP90AB1, HSP90B1, HSPA4, HSPD1, HSPE1, HSPG2, HYOU1, IDE, IDH1, IDH2, IDUA, IFI30, IGF2R, IGFBP4, IPO5, IQGAP1, IST1, ITGA4, ITGA6, ITIH2, ITPA, KIF23, KIF5B, KPNA3, KRT76, KRT8, L1CAM, LAMA4, LAMB2, LAMC1, LAMP1, LAMP2, LDLR, LGALS3, LMAN2, LMNA, LMNB1, MAGOHB, MAP4, MAPRE1, MAT2A, MCAM, MCM2, MCM3, MCM7, MDH1, MDH2, MET, MFGE8, MIF, MOGS, MSN, MTHFD1, MYH9, MYL12A, NAMPT, NAP1L1, NCAM1, NDRG1, NEDD4, NME1, NONO, NPC2, NPM1, NRCAM, NRP2, NUCLEOLIN, NUDC, OAT, OLA1, OTUB1, PABPC1, PAFAH1B1, PARK7, PCBP1, PCBP2, PCNA, PCSK9, PDCD6, PDCD6IP, PDIA6, PDXK, PEBP1, PEPD, PGAM1, PGD, PGK1, PGM1, PGP, PHGDH, PKM, PLAUR, PLOD2, PLOD3, PLS3, PLTP, PLXND1, PMEL, POSTN, PPA1, PPIA, PPIB, PPIH, PPT1, PRDX4, PRDX6, PREP, PRKCSH, PRMT1, PROCR, PROS1, PSAP, PSAT1, PSMA3, PSMA4, PSMA6, PSMA7, PSMC1, PSMC3, PSMC5, PSMD11, PSMD2, PSMD3, PSMD4, PSMD6, PTBP1, PTPRS, PURB, PVR, PYGM, QPCT, QSOX1, RAB11A, RAB1A, RAB5C, RAB7A, RACGAP1, RAD23B, RAN, RANGAP1, RAP2B, RBBP4, RBBP7, RBM8A, RCC2, RDX, REXO2, ROBO1, RPL10A, RPL11, RPL12, RPL19, RPL24, RPL26, RPL30, RPL34, RPL35A, RPL7, RPL8, RPLP1, RPS11, RPS13, RPS15A, RPS5, RPS6, RPSA, RUVBL1, SCARB1, SDC4, SDF4, SEMA4C, SERPINC1, SERPINE2, SERPINF1, SERPINH1, SF3B1, SGSH, SHMT2, SIL1, SIRPA, SLC16A1, SLC25A5, SLC3A2, SNCA, SND1, SNRPA1, SNRPB, SNRPD3, SNRPE, SNRPG, SORT1, SPARC, SPR, SPTBN1, SRI, SRSF1, SRSF2, ST13, ST3GAL6, ST6GAL1, STC1, STIP1, STMN1, STUB1, SYNCRIP, SYNGR1, TALDO1, TBCA, TCP1, TF, TFG, TFRC, THBS1, THOP1, TIMP1, TIMP2, TINAGL1, TMEM106B, TMOD3, TPI1, TPM1, TPM3, TPM4, TPP1, TPP2, TPT1, TSG101, TSPAN4, TUBA4A, TWF1, TXN, TXNL1, TYR, TYRP1, UBA1, UBE2D3, UBE2I, UBE2N, UCHL3, UGP2, USP5, UXS1, VCL, VPS26A, VPS29, VPS35, VPS4B, WDR1, XPO1, YWHAB, YWHAZ

Column: 41598_2024_51427_MOESM2_ESM.xlsx-4_shScrDMSO_Jensen_Enrichr-Unnamed_12
Caption: DMSO and shMfn1 TMZ cells, respectively, detected in three replicates per condition (Supplementary Dataset **S1**)  Supplementary Dataset S1
Genes (408): ACO2, ACP2, ACTN1, ADAM10, ADAM17, ADAM9, ADSL, AGRN, AGT, AK2, AK3, AKR1A1, AKR1B1, ANGPT2, ANGPTL2, ANXA1, ANXA2, ANXA5, ANXA6, AP1B1, AP2A1, AP2M1, APEH, APEX1, APLP2, APOE, APP, ARCN1, ARHGDIA, ARL3, ARPC1B, ARPC2, ARPC5, ATF6B, ATP1A1, ATP1A2, ATP1B3, ATP6AP2, ATP6V1B2, ATP6V1E1, ATP6V1H, B2M, BLVRA, BMP1, BRK1, BTD, BZW1, CA6, CACYBP, CADM1, CALM1, CALR, CANT1, CANX, CAPZA1, CBX1, CBX3, CCT2, CCT7, CCT8, CD2AP, CD44, CD63, CD81, CD9, CDC42, CDH13, CDK2, CFL1, CHMP2A, CHMP4B, CHPF, CLIC4, CLSTN1, CLTA, CLTC, COPA, COPG2, COPS8, CP, CPD, CPE, CRMP1, CSF1, CTSC, CTSZ, CTTN, CUL1, CX3CL1, CYCS, DAG1, DBI, DCPS, DCTN2, DDB1, DDR2, DDX39B, DKK3, DLD, DNAJA1, DNAJB11, DPYSL3, DSTN, DYNC1H1, ECI1, EEF1A1, EEF1A2, EEF2, EFHD2, EFNA5, EFTUD2, EIF2S1, EIF3A, EIF3E, EIF3F, EIF4G1, ELAVL1, ENG, ENO1, ENO3, ERP29, EWSR1, EZR, FAM3C, FASN, FBLN1, FBLN5, FIGNL1, FKBP4, FLII, FLNA, FLNB, FN1, FSTL1, FUS, G3BP1, GAA, GALK1, GAPDH, GDI2, GGH, GLO1, GNAI2, GNAS, GNG12, GNS, GOT1, GOT2, GPI, GPS1, GSR, GSTM2, GSTO1, GSTP1, GUSB, H3C1, H4C1, HEXA, HEXB, HK1, HMGB1, HMGB2, HNRNPA1, HNRNPA2B1, HNRNPAB, HNRNPH1, HNRNPL, HNRNPR, HNRNPU, HSP90AA1, HSP90AB1, HSP90B1, HSPA2, HSPA4, HSPD1, HSPE1, HSPG2, HYOU1, IDE, IDH2, IDUA, IFI30, IGFBP4, ILF2, IPO5, IQGAP1, ITGA4, ITM2B, ITPA, KHSRP, KIF23, KIF5B, KPNA3, KRT8, L1CAM, LAMA4, LAMP1, LAMP2, LDLR, LGALS3, LIPA, LMNA, LMNB1, LOXL3, LTA4H, MAN2B1, MAP2K1, MAP4, MAT2A, MCAM, MCM2, MCM3, MCM5, MCM6, MCM7, MDH1, MDH2, MFGE8, MGAT5, MIF, MLANA, MSN, MYH9, MYL12A, NAGLU, NAMPT, NCAM1, NCSTN, NDRG1, NME1, NONO, NRCAM, NUCB1, NUCLEOLIN, NUDC, OTUB1, P4HB, PABPC1, PAFAH1B1, PAPLN, PARK7, PCOLCE, PCSK9, PDCD6, PDIA6, PEBP1, PFKP, PFN1, PGAM1, PGD, PGK1, PGLS, PGM1, PGP, PHGDH, PLAUR, PLOD1, PLOD2, PLOD3, PLS3, PLTP, PLXND1, POFUT4, PPA1, PPIH, PPM1L, PPP1CB, PPP2R1A, PPT1, PRDX6, PROS1, PSMA1, PSMA3, PSMA7, PSMB1, PSMB3, PSMB5, PSMC1, PSMC2, PSMC3, PSMC5, PSMD13, PSMD2, PSMD4, PSMD6, PTBP1, PTPRS, PVR, PYGM, RAB11A, RAB14, RAB1B, RAB7A, RACGAP1, RANGAP1, RAP2B, RBM8A, RCC2, RDX, REXO2, ROBO1, RPL10A, RPL10L, RPL11, RPL12, RPL13A, RPL18, RPL26, RPL30, RPL34, RPL6, RPL8, RPLP0, RPLP1, RPS12, RPS13, RPS16, RPS19, RPS2, RPS6, RRM2, RUVBL1, SCPEP1, SCRN1, SDC4, SDF4, SEMA4B, SEMA4C, SERPINC1, SERPINE2, SERPINH1, SET, SF3B3, SGCE, SH3GL1, SHMT2, SIL1, SIRPA, SLC25A4, SLC3A2, SLC7A1, SND1, SNRPB, SNRPD3, SNRPE, SNX2, SOD1, SORT1, SPARC, SPTAN1, SPTBN1, SRI, SRSF1, SRSF2, ST13, ST3GAL1, ST6GAL1, STC1, STRAP, STUB1, STX7, SYNGR2, TAX1BP3, TBCA, TCEA1, TCP1, TFG, TFRC, THBS1, TIMP2, TLN1, TMOD3, TMPO, TNPO1, TPM1, TPM3, TPM4, TPT1, TSG101, TSPAN4, TUBB3, TWF1, TXN, TXNDC12, TXNRD1, TYR, TYRP1, UBA1, UBE2D3, UBE2K, UBE2N, UCHL3, UNC5C, USP14, UXS1, VCL, VIM, VPS26A, VPS35, VPS37C, VPS4A, VPS4B, XPNPEP1, XPO1, YBX1, YWHAB, YWHAQ, YWHAZ

Column: 41598_2024_51427_MOESM2_ESM.xlsx-4_shScrDMSO_Jensen_Enrichr-Unnamed_13
Caption: DMSO and shMfn1 TMZ cells, respectively, detected in three replicates per condition (Supplementary Dataset **S1**)  Supplementary Dataset S1
Genes (374): ACP2, ACTG1, ACTN4, ADAM10, ADAM17, ADAM9, AGRN, AK2, AKR1A1, AKR1B1, ANGPTL2, ANXA2, ANXA5, ANXA6, AP1B1, AP2A1, AP2B1, AP2M1, APEH, APEX1, APLP2, APOE, ARF5, ARHGDIA, ARL3, ARPC3, ARPC4, ARSB, ASNS, ATF6B, ATP1A1, ATP1A2, ATP6AP2, ATP6V0D1, ATP6V1E1, B2M, BASP1, BCAT1, BRK1, CA14, CA6, CALM1, CALR, CAND1, CANX, CAPRIN1, CBX1, CBX3, CCL5, CCT5, CCT7, CCT8, CD2AP, CD44, CD81, CD9, CDC42, CDH2, CFL1, CHST14, CKB, CLIC4, CLSTN1, CLTA, CLTC, COPG1, COPS4, CORO1C, COTL1, CPE, CRMP1, CSF1, CST3, CST6, CTSB, CTSC, CTSD, CTSZ, CTTN, CX3CL1, CYCS, DAG1, DBNL, DCPS, DDB1, DDX39B, DDX3X, DHFR, DLD, DNAJA1, DNAJA2, DNAJB11, DPP7, DPYSL2, DSTN, ECM1, EDF1, EEF1A1, EEF1A2, EEF1D, EEF2, EFNA5, EFTUD2, EHD1, EHD4, EIF2S1, EIF2S2, EIF3C, EIF3F, ELAVL1, ENG, ENO1, ENO3, EZR, FBLN1, FKBP1A, FLII, FLNA, FLNB, FN1, FTH1, FUS, FZD7, GAA, GANAB, GAPDH, GART, GAS1, GDI1, GDI2, GGH, GNAI2, GNG12, GNPTG, GNS, GOLM1, GOT2, GPNMB, GRB2, GSR, GSTP1, GUSB, HDGF, HEXA, HEXB, HMGB1, HMGB2, HNRNPA1, HNRNPA2B1, HNRNPH1, HNRNPR, HNRNPU, HSP90AA1, HSP90AB1, HSP90B1, HSPA13, HSPA2, HSPA4, HSPD1, HSPE1, HSPG2, HYOU1, IDE, IDH1, IDH2, IDUA, IFI30, IGF2R, IGFBP4, ILF2, IMPA1, IPO5, IQGAP1, ITGA4, ITGA6, ITM2B, ITPA, KIF23, KIF5B, KPNB1, KRT8, L1CAM, LAMA4, LAMB1, LAMC1, LAMP1, LAMP2, LDLR, LGALS3, LIPA, LMNB1, LOXL3, LRRC4B, MAN2B1, MAP4, MCAM, MCM3, MCM5, MCM6, MCM7, MDH2, ME1, MET, MGAT5, MIF, MOGS, MSN, MYH9, MYL12A, NAGLU, NAP1L1, NCAM1, NDRG1, NEO1, NME1, NUCB1, NUDCD2, NUDT21, OAT, OLA1, P4HB, PACSIN2, PAFAH1B1, PAFAH1B2, PARK7, PCOLCE, PCSK9, PDCD6, PDIA4, PDIA6, PDXK, PEBP1, PEPD, PFN1, PGAM1, PGD, PGK1, PGM1, PHGDH, PKM, PLOD1, PLOD2, PLOD3, PLXND1, POFUT4, PPA1, PPIA, PPID, PPM1G, PPM1L, PPP2R1A, PPT1, PRDX6, PRKCSH, PROS1, PSMA2, PSMA7, PSMB2, PSMB4, PSMC2, PSMC3, PSMC6, PSMD1, PSMD4, PSMD6, PSPC1, PVR, PYGM, QSOX1, RAB11A, RAB1B, RAB7A, RAC1, RACGAP1, RANGAP1, RAP1A, RBBP4, RCC2, RDX, REXO2, RHOG, RPL10L, RPL11, RPL12, RPL13A, RPL19, RPL34, RPL35A, RPL6, RPL8, RPLP0, RPLP1, RPS13, RPS14, RPS18, RPS23, RPS3, RPS4X, RPS6, RUVBL1, SDC4, SDCBP, SDF4, SEMA4C, SERPINC1, SERPINE2, SERPINF1, SERPINH1, SGSH, SHMT2, SIL1, SIRPA, SLC25A4, SNCA, SND1, SNRPA1, SNRPB, SNRPD3, SNRPE, SNRPG, SNX2, SNX3, SOD1, SPARC, SPARCL1, SPTAN1, SPTBN1, SRI, SRSF1, SRSF2, ST13, STC1, STIP1, STUB1, STX7, TALDO1, TBCA, TCEA1, TCP1, TF, TFRC, THBS1, THOP1, TIMP1, TKT, TMOD3, TMPO, TPM1, TPP1, TSPAN4, TWSG1, TXN, TXNDC12, TYR, TYRP1, UBA1, UBE2D3, UBE2K, UBE2L3, UBE2N, UCHL3, UGP2, UNC5C, UXS1, VCL, VIM, VPS26A, VPS26B, VPS37B, VPS37C, VPS4A, VPS4B, YBX1, YWHAZ
